Paper: PMC7549442
Gene lists read by software from the paper's tables and supplementary files (Rummagene). Names were converted to human gene symbols, whatever the organism studied; row order is not kept.

Column: jitc-2020-001095supp002.xlsx-Blood_D2_v_D1-Gene_Symbol
Genes (2070): ST3GAL5, SERINC5, BACH2, PGM1, GPALPP1, BLNK, MIA3, SRSF11, PTP4A1, ULK1, MFNG, KRT10, RRAS2, NCOA7, TMEM14A, ITPK1, CLIP1, HINT3, SP140, MAP7, SH3KBP1, PRKCH, CTSW, KIF3B, KIAA1958, DNAJA1, INPP4B, RPL22, RTN4, TMEM97, KAT8, IDO1, GPBAR1, ARL5A, KIAA0319L, CIRBP, MAP3K4, ZNF789, PLAUR, GPR27, ZYG11B, PCSK7, BAZ2A, CPEB2, KLRD1, SPTLC2, IKZF2, THEMIS, HEATR1, BCS1L, DZIP1L, TOP2B, SH3YL1, RIF1, CD96, CD244, ADAM19, GLRX, WIPF1, RPS4X, OGT, PRKCZ, TARS3, NCKAP1L, ADAP2, SMC5, EIF3B, BRD8, APOBEC3G, CAMK2G, SDC3, PXYLP1, PPP2R2A, CXCL11, TGM3, CUTC, PIK3C2B, RPGR, CARD16, SLC19A1, AGL, NSFL1C, RAB33A, MSI2, LHFPL2, UBASH3A, USP18, SANBR, BLVRA, LPAR6, PAXIP1, MAEA, ATP13A3, RIMKLB, ASXL2, TPD52, CNPY3, ENTPD1, ARL3, SREK1IP1, BMX, PARP14, COA1, CERK, PDGFC, FBXL20, XRN1, ERP27, CCNY, UNC119B, SECTM1, CR1, OSGEPL1, KPNA1, ZNG1B, ZBTB20, C12orf57, STAG1, SGSH, MAST3, SNRNP200, ATF3, SMARCA4, MAFF, RNASEL, CLEC7A, PPIL3, LGALS9, GAS7, DTD1, GIMAP2, SYNJ1, SLFN12, CYBRD1, TSPYL4, ARID2, GABPB2, ATP8B4, PTPRO, IMPDH2, SERPING1, RETREG2, ERICH1, SATB1, DAPP1, UTRN, SNTB2, CBR4, USP24, AGPAT5, ZNF589, PRPF8, SSB, NME8, ZC3H6, APOL2, VPS51, H1-6, STMN3, DARS1, FUT4, HAPSTR1, ZNRF1, TRIOBP, STOML1, TTC19, ZNF587B, ALDH6A1, RBM4B, STARD10, TCF25, INIP, EDEM3, OAS2, RASGEF1A, PPP2R5E, CNP, USF3, STRBP, NOL4L, NDRG3, OAS1, GTF3A, SUN1, PNPT1, CEP44, PARP16, ZNF91, RPS17, PERP, ZNF652, FXYD6, ANKFY1, PIGX, SOAT1, ITPKB, MCTP2, MAP3K2, SLC25A36, KMT5B, MAD2L1BP, FCHO2, USP42, CNIH1, BARD1, HGSNAT, TCF3, ZNF684, CDK6, ARHGAP17, SKP2, SHOC1, RORA, CFH, USP14, MYBL1, ACVR2A, BLTP1, SAMD9, LGALSL, STRN, S100P, DHRS7, GALNT7, PABPC4, PPP1R12B, FYTTD1, SAMD3, SLC16A6, LEPROT, LONP2, PPCDC, GPR155, KLF5, NELL2, TRIM21, CDK17, RPS20, HAVCR2, TRIM14, USP3, TLR3, RBM14, NTNG2, CENATAC, RAB8B, NHSL1, PLEKHM3, SERBP1, ATM, DNAJC13, TGM2, SIPA1L2, DHRSX, ERAP2, FBXL16, GNPTAB, HERPUD2, ZFHX3, ENOSF1, MMGT1, LAP3, PPM1M, IFI35, ZNF573, FBXO32, TNF, SLC7A6, TOX, RPL3, IFRD1, LAIR2, PTPRN2, IER3, USPL1, ME1, THEM4, CLOCK, PIK3IP1, BLZF1, LPIN2, MR1, FBXO9, BTG1, STK3, GIMAP4, GADD45B, NFATC2IP, FANCL, NAE1, KIR2DL4, CPA3, ZNRF2, STAT5B, VAPA, ZNF395, CSRNP1, HPGD, MYOF, GPATCH11, TP53INP1, FGL2, MANSC1, ADGRE3, ZNF516, GPRIN3, ADK, ATP6V1C1, LRPPRC, CD38, TRAF5, CFB, UAP1, FBXO33, FOXO1, SLC16A7, AFF3, HIBADH, GRIN3A, RGS3, MTDH, CRISPLD2, RAPGEF6, TNIP1, NDUFB8, TNFSF14, EEF1A1, TCF7, HTRA2, MKNK2, NBN, STMN1, DRAP1, LUZP1, TNFSF8, PIGP, LACTB, FBRSL1, PKP4, NASP, PITPNC1, CD27, NOG, KLHL2, GALNT2, GZMH, PPP3CA, KIF21B, ZC3H14, SWAP70, TM6SF1, TRMT61B, PTOV1, ARL4C, SRD5A3, ASNSD1, STAT4, SLC5A3, ZNF33A, CAB39, HES4, RPH3A, SLC6A12, KIAA1143, CUL1, VAMP1, CALCOCO2, SLC25A28, MLXIP, ARRDC4, TTC22, ASPH, CPD, HERC2, STK39, GPI, AIM2, CD300A, SELENOM, ADPRS, PSMB2, ASF1A, ATP23, ZHX2, TRPM6, SVIP, PRSS23, ORAI2, PAPOLG, MICB, RNF125, PYROXD2, PHACTR4, KLHL42, ZNF302, THAP12, ZNF493, ZNF398, PTGDR, EXOC6, CEP85L, CEP97, SGMS2, SYNPO2, RALB, GPCPD1, COX20, GZMK, SHFL, XCL1, SLC39A8, ATOSA, IRF5, ATXN2, UBE2L6, PHYH, NUB1, PABPC3, GNB4, AP1S2, SS18L1, UBFD1, PHF20L1, CREBL2, DHX58, ZNF232, GBP1, NCF1, PLCG2, JADE1, MEGF6, ERGIC2, MASTL, RIPK1, TMEM267, DSTYK, KLHL36, CAMK4, CCNB1IP1, AIG1, AKAP7, FAM168B, EIF2AK3, CYSLTR1, MDM4, SPG7, PLPP5, PDE4DIP, PFAS, MAP3K7CL, MLLT11, ZNF362, BHLHE40, ABCC5, PANK3, TAP2, TRMT13, ANKH, SEC63, ZCCHC14, SMN1, RASGRP3, HNRNPLL, APOL6, PCDH9, IFT57, CAMLG, SNX1, NR6A1, LMO2, PASK, IFIT1, ALPL, CYBB, DEF6, ZAP70, SACS, AMPD3, TMEM51, SOX4, PATJ, KBTBD6, RNF166, STBD1, PRKAG2, TMEM123, IVNS1ABP, S100PBP, LZTFL1, RHBDF2, CMPK2, MMP8, ARAP3, AUTS2, CAT, AAK1, DDX46, NUDT5, FCMR, ELMOD2, CD2, UBE2I, FAR2, INPP5A, ADORA2B, HINT1, TSLIG3C, RAB40C, ACOX1, IL15, SCRN3, ATOX1, BRPF3, TRIM69, PRKCA, NFIL3, FAM162A, P4HTM, SLC9D1, PTAR1, GSK3B, TBC1D10C, IGF2BP3, TMEM43, ADGRG1, MINDY2, GNAQ, TRAF3IP3, ATP5IF1, CASP4, MT1E, HAT1, TECR, SEL1L3, MDFIC, XPC, CGAS, PURB, SAT1, AXL, ANAPC5, SP140L, HNRNPA1, LDHB, NDC80, UBE4B, CRTAP, LINS1, PSEN2, OSBPL3, PCYOX1, GET1, EPAS1, CPEB3, SLC5A9, FBXO3, C22orf39, AMPD2, REV3L, ZNF337, ARHGAP27, SIGIRR, DGAT1, RPAP3, SLC35B4, SET, LBH, PML, ALKBH7, ZFAND1, ERCC5, MAP4K4, FBXO6, PCNX1, ZBTB11, ZNF746, HEG1, RPL19, RPS29, OXNAD1, HERC5, RPL8, RPS3, PHB2, HSD17B12, C4orf33, ABHD5, SLC60A2, ZNF862, UBE2G2, MAVS, PSMB9, TTC13, CYFIP2, TST, GTPBP2, NAA40, HAUS4, CA4, RPL34, SLC25A3, MGAT4A, RPS5, CHST7, RUBCN, HNRNPA0, ATP8B2, NECTIN2, ZFYVE26, FMR1, PI3, TOR1AIP1, CREBZF, RHOF, C1QB, COX11, IFIT5, CRYZL1, CD1C, RNASE2, NPL, FAM217B, PDGFD, PRLR, RAB11FIP4, PTGER4, DDO, APPL2, PPIA, ATP13A1, RBM4, SAXO6, ABHD14A, MAFB, GPR141, HHEX, DOCK4, HAL, TOM1L2, EEF1D, ANKRD28, AKT3, RPS2, FBLN5, NFKBIE, DAPK1, ZNF266, DESI2, TMEM71, ENPP2, FBXW2, IL27RA, ABHD17A, CXCL1, PARP11, TMEM245, PPM1K, ZSCAN26, RMI2, ARMC1, RAB22A, PEMT, SHISA5, XAF1, ASXL1, REEP5, CLEC2B, TBC1D9, MRI1, CEACAM1, LEF1, TNFSF10, EZH1, N4BP1, RBM43, CLIC3, MT2A, MAK, LAG3, ABCD3, POMZP3, HORMAD1, SLC34A3, SLFN5, TOR1B, SSR1, PARP12, MRPS21, RPL18A, MFHAS1, MTA1, MRPL44, TREX1, RPL7, SLC25A6, AHNAK, PRR5, MAN1A2, ITGB3BP, ITGAE, CD3G, HADH, RPLP0, TFDP2, TENT5A, NME6, IL21R, RNF114, BBS10, IDS, RAB27A, SLC49A4, RPS21, CHRNB1, MBNL2, KLF12, SNRNP70, IRF2, HOOK3, PDE7A, RNF157, ZNF529, NAGK, CX3CR1, ZNF281, RFX2, NDUFS8, SERPINB9, ACP6, CH25H, CFAP36, TKTL1, WLS, STIMATE, CALD1, SLC25A40, MEF2A, F8, ERP29, TNFSF13B, ATF7IP, ZNF366, EEF2, NPRL2, CXCR3, P2RY12, SOCS7, SKAP1, KIF3A, ATXN1, TNRC6C, H4C3, ANKRD6, CD69, TMEM120A, MLKL, SNRPN, FYN, RPL10, UGGT1, RELL1, SPTBN1, ZNF496, RASA3, NPHP3, USP34, MBD4, RFFL, CCDC14, PEBP1, AP4B1, IFI44L, SESTD1, XPO7, FGFBP2, BAG1, CBY1, TBL1X, GLIPR1, ATG2B, KLRG1, SYTL1, DTX3L, FCGR1A, COX19, HNRNPDL, TGM1, RNASEH2B, IFI16, DEFB1, TTC3, BTBD7, SCAI, CBX7, TAF4, OLIG1, ZXDC, CD44, BUB3, CCDC134, AGO2, GPAM, ZNF875, C1GALT1C1, PTCH1, KIAA0232, PID1, FNDC3A, GNLY, TADA2B, TMEM252, TNK2, KLRC3, TCERG1, ITPRID2, ABCG1, IFT56, DPP4, ADNP, EIF2D, HESX1, MCL1, NHLRC3, TACC3, ZMAT3, PCED1B, OSBPL10, LILRB4, CACNA1A, ZNF559, H2AC14, QPCT, PHLDA2, SIGLEC10, CMKLR1, RABGEF1, LETM2, IL16, SNTB1, DDX42, RUBCNL, TBC1D10A, TLR4, SMPDL3A, GSPT2, ABTB2, LAT, IFI6, AHCTF1, CYP4F3, RMND5A, CRIPT, RPL27, IRS2, HS3ST3B1, YY1, CNOT6L, HDDC2, RPS15A, SYTL2, ABHD14B, NT5C3A, CPNE2, TMEM216, PLAC8, EPHB2, PAK1, ATF5, UBA7, ANXA2R, GBP2, MOAP1, NAPEPLD, RANGAP1, LRPAP1, SIGLEC16, SETD6, MAPK1, MBLAC2, LGALS8, TCF4, AKR7A2, TGFA, AP5B1, GATA3, RFC3, HSF2, P2RY10, APCDD1, SAT2, RABGAP1L, GLOD4, TMEM80, HAUS6, LY6E, ERGIC1, CCL2, ACACB, DBF4B, PIK3C3, XPNPEP3, STIM1, TRPS1, PSMA4, GPBP1, ADAR, KIZ, CHD1, WDR35, RBP7, CHD3, MRPS6, NUP205, TUT4, RIGI, TCP11L2, CNPY2, RBBP6, KMO, EPSTI1, SCML4, PSME2, TMEM168, SLAMF7, YPEL2, XIAP, DLG5, ZNF827, SLC27A3, GNG2, CBX1, TCN2, ALCAM, NRG1, FYB1, APPL1, PATL1, UBAP2, SERPINB2, ALG13, TRIB2, MED31, METTL9, RPS8, CRY1, SVIL, SPATS2L, ABCA5, TRIB1, ERCC1, UBXN7, RNF41, TMEM204, GZMA, POGLUT1, GTF2B, TOMM20, TFEC, CXCL8, TXNIP, ISG15, RGS2, CCDC47, SP100, VAPB, HOPX, KLF3, ATP9B, SOCS2, DNAJB4, RNASE6, CXCL10, ATL2, RACK1, VWA8, CCR1, PLEKHO1, ORM1, RAB24, CAMK1D, TECPR1, ITK, MT1HL1, GCH1, ASAP1, TSPAN2, PSMB8, CFLAR, BBS1, CD247, RAB40B, PHF11, ELF4, TSTD1, RPS7, PRKCQ, ARG1, UNC93B1, PPARD, GIMAP8, SLC26A11, HS2ST1, RSAD1, NEXN, BRWD1, BATF3, GPX3, LRRC37A2, RFX3, TRAFD1, HSP90AA1, PTPN4, ZNF80, LY9, REPS2, SERPINB1, ACSL3, RBL2, EEIG1, MAST4, CDK5R1, CASP2, NLRX1, PTP4A3, FAS, TNFAIP3, S1PR1, MARCKS, EEF1B2, PSMA3, KLHDC7B, PANX2, ACADSB, BICD2, TAP1, WDR33, SERTAD2, CCDC146, BCR, TMEM62, ZNF831, NUDT3, CACNA2D3, MCM5, PYGL, OAS3, ZC3HAV1, RASA2, KRT23, RASSF2, SLC26A2, KBTBD7, DOCK8, ARSB, CD7, GALNT14, RERE, TSPAN3, ROPN1L, SPEN, STAT1, TIAM1, DEGS1, SFPQ, NKG7, RNF138, CFAP97, PECAM1, ZFP90, RUNX2, GPRASP1, ASPRV1, BAK1, FCGR2C, FBL, ITGA6, ATP10A, CNTRL, IGF1R, GCNT2, HMGB1, CASP5, TRIM22, FMNL3, HDAC1, REV1, CD8A, BIVM, USP25, CTSK, AKR1B1, IGSF6, MAD1L1, PRAG1, IPO7, TMEM14C, RTN3, ELMO2, SLC39A10, PLEKHA1, RSL1D1, FXN, C5, ESYT1, MATCAP1, MTREX, GCSH, RPL29, MBTD1, CD274, VCPKMT, NRIP1, TCEA3, GOLGA8N, TMEM150B, RAB8A, NAPA, GBP3, TCFL5, SNX6, RLIG1, RPL14, RPL15, GBP5, EXOSC6, HEATR5A, RBBP4, IL11RA, BBS12, IL2RB, DNAAF1, CBLB, TRIM33, BBX, PIGK, AKAP1, APEX1, SESN1, GKAP1, CPSF6, YIPF4, AMBRA1, ARRB1, FCGR2B, GPR34, TCL1A, CDKN1A, VPS13D, PDK1, TMED8, EIF2AK2, SP110, GAS6, C1orf226, RPL10A, NMT2, WDR54, IMPA2, TXNDC16, TMC8, MON1B, CHMP5, TRIM52, TNFAIP6, GUCY1A1, RNF213, DPEP2, NACC2, PLAGL1, KCNMA1, DPH5, AKIRIN2, MRTFB, S1PR5, AMMECR1, DFFA, MRPL42, PRMT2, JAML, SETX, MICA, SORT1, FAM220A, LTBP3, CNDP2, WDFY2, INTS6L, AASDH, CD164, GLCCI1, UBE2G1, ELAPOR1, KPTN, RPSA, FAM169A, RPL37, CMC2, C2orf68, SMIM14, NCALD, SCLT1, CLN8, CIAO1, NOD1, LY75, RPL13, CD200, KDM3A, MT1X, CYSTM1, NSA2, RPL18, COX7C, PLA2G4A, USP48, C1QC, SLC38A1, FLII, PRKCE, FAAP20, SPCS3, CIRSR, SLCO4C1, MLLT1, ING2, ATPSCKMT, PANX1, NPM1, MME, ZBP1, SLC24A1, YPEL1, ADCY9, EPHB1, PHACTR2, ZMYM2, GBP4, ST8SIA4, CD47, CDC73, MOB1A, ZBTB44, CHI3L1, RPL5, STOM, HENMT1, FAM241A, UBASH3B, PYHIN1, C12orf43, SMAD3, KCTD15, SESN3, KPNB1, LAMP3, TLR7, KDM5B, DLG1, IL4R, RRAGD, LYRM4, NLRC5, STN1, IL32, DSP, KCTD20, HERC6, SLC35E1, NAA35, HNRNPU, PCBD2, KLHL24, SAMD4A, RAD23B, IDH2, STXBP5, SAMHD1, CD8B, MMRN1, MS4A6A, MYB, ARHGEF18, TCN1, MAL, C17orf67, RPS16, DENND6A, MREG, MAP3K13, SH3BP5, SCAP, ZNF507, GZMB, KAZN, EFHC2, RPL31, ID2, GPSM2, CSE1L, EBF1, KLHDC2, FAM107B, PXK, AQR, PROK2, NLRP12, DHRS3, ETS1, N4BP2L2, CAD, MT1G, LTA4H, ERMP1, CXXC5, FCRL1, SPRING1, IRF7, PAPSS2, TBC1D14, NOP53, KLRB1, JOSD1, BRCA2, ETV7, ZNFX1, CD68, P2RX7, MICAL2, CMTM2, MED14, NT5DC1, UPF3A, TIMM21, NDUFA13, HSH2D, EIF4G3, JMY, RCN2, NRN1, NFATC2, RPL24, CASP7, PI4K2B, SIK3, HSPB1, OASL, HPSE, RPS10, PHACTR1, CEP68, H2AZ2, CLIC4, VNN2, CTBP2, CDC14A, UBE2J1, SRPK1, PGM2, HDAC4, IL7R, PRKACB, CHIC1, ACAP1, PRR11, TMEM268, IL4I1, AKT2, ITGA4, PANK2, RPRD2, HACD3, TYMP, EP400, DNAJC15, GGA1, RTCB, CEP43, RTF1, P2RY14, NAF1, AQP3, CD40, JAK2, NFIC, GGA2, SETMAR, PRDM10, CXCR6, AZI2, PRKDC, IER2, CRIP1, SGPL1, CD163, CLDN23, EFHC1, CLC, PRPF38B, GM2A, ISG20, COMMD6, SEMA3C, CD93, BRI3BP, CDC42EP2, DBP, RAB3GAP1, HNRNPA3, ZNF451, RBM15, CCL8, PMAIP1, RPL39, PTPN22, TXK, TMEM255A, DENND1C, HMOX2, ADAM28, EIF4EBP2, TMEM107, ABCD1, SPTAN1, PGAP1, ATG10, FLI1, BCL2, MX2, CASS4, CDC23, ORC5, VNN1, SFT2D2, ALDH9A1, VRK2, TMEM106A, ABAT, PPP1CB, H2BC21, PPP1R2, OLFM4, ASB13, APOBEC3B, ARID1B, CFAP58, KREMEN1, ZBTB4, AGPAT3, MTMR12, IRAK3, GCNT1, GLG1, BAZ1A, ZKSCAN1, NSUN7, CCRL2, EPHA4, DDX18, RBMS2, IL1B, LTB, FRMD3, CCNG1, MX1, RAB11FIP3, RASSF1, FBXL13, MAP3K20, TENT4B, AKR1C3, PABIR3, SGK1, MAML2, CMTR1, LDLRAD4, LMNB1, ADPRH, AGFG1, PARP10, FAM111A, JUP, KISS1R, CASD1, ASNS, GAPVD1, PLEKHB1, C3orf38, MTERF2, NUCKS1, VSIG10L, C1GALT1, ERP44, CTC1, TANC2, OSBPL5, NLRC3, NSF, LPCAT1, MEFV, APMAP, FAN1, EIF3E, NIBAN3, WDR3, SCO2, CABIN1, ASMTL, NSMCE1, DYNLT1, GSPT1, NAA16, TRIM25, SRSF6, GSN, TASL, THBD, KLF7, WEE1, SOCS1, NANS, ESYT2, MRPS25, RAI1, FCER1A, DDX3X, LSM14A, SPATA13, PLSCR1, MTHFD2, PPM1L, TMEM45B, ELF1, HELB, TMEM184B, EIF3L, DGAT2, RSPH9, TIFA, OGG1, EPM2AIP1, DEF8, DR1, AGMAT, VAMP3, CYP1B1, RABEP2, PRKAA1, WDR19, GLS, HMCES, RAB4A, RGL4, RCAN3, XPOT, BRD3OS, SRGAP2, IL15RA, STX17, IFI27, SCML1, HLTF, HIVEP1, SIAH1, NADK, ABHD2, GPR82, TDRD7, DUSP5, MFSD8, GAPT, LNPK, WWP1, PADI2, SLC25A16, ARL10, S1PR4, BPTF, SYNCRIP, FAM174A, RPRD1A, ELP1, RPL23, ERICH3, ASF1B, TLE4, ARHGAP35, VAMP5, TNFRSF13C, RPS24, POLR2B, RAP1A, TMEM140, RTL10, FAM117B, TIAL1, AFDN, GOLGA8A, IFI44, AGO3, BCL11B, NATD1, MRPL17, TRERF1, HP1BP3, MZF1, SMAD5, CERS6, DACH1, RPS27A, ARIH2, BCL2L13, OFD1, LYRM7, FMNL2, PPP6R2, TRIM73, GPR183, CCL5, P2RX5, TTLL4, DNAJC3, C3AR1, VPS26B, SRBD1, FAM216A, MXRA7, DGKA, PIK3AP1, DNPH1, CHD9, RPL7A, EHD4, GATAD2B, MTERF4, IFIT3, BEX2, GRAMD1B, EMC1, NPAT, RPL36, TRABD2A, GLT8D1, RPS28, SLAMF9, C2, SYTL3, DYRK2, SLC22A15, RPL12, PRKD2, CNOT6, GLTP, PPM1F, CFAP68, PIK3CB, EIF2S3, SIGLEC1, SH2D1A, ITPRIPL2, ASPHD2, ZCCHC2, SOBP, CD160, DIP2B, SSH1, RAB43, P2RY6, RSAD2, TNFRSF25, RPS23, PPIP5K2, KDM4B, FANCA, EXOSC9, TBL1XR1, SFXN1, RBMX, CLMN, TRIM28, RPS18, DDX60L, PKN2, PIK3R1, CHST13, LNPEP, MMP25, EEF1G, PREPL, PHLPP1, PARP9, NAA50, DPY19L3, C6orf136, C1orf21, SPOCK2, MXD1, EIF4B, PDE3B, RPL4, EIF4E3, BMPR2, ATP2B4, MMP9, FCRL3, PUS7L, LIMA1, NOL9, ADCY7, KDM6A, DHRS9, FAM8A1, TIMM10, ANAPC16, C12orf75, IFIH1, IFITM1, RBCK1, HELZ2, CORO1C, TSLIG3B, GMCL1, STAP1, LPXN, ETNK1, OTOF, ARL8B, ANKRD22, HDLBP, APOL3, RNF141, RBM3, IKBIP, XYLT1, HERC1, SMCHD1, CASP1, SKI, HSPB9, METTL4, HACD2, AGRN, URGCP, YLPM1, ZNF318, SFT2D3, TMEM223, SIGLEC5, IFT80, TOR1A, GPD2, ZEB1, ZBED11, ABI2, TOGARAM2, YME1L1, TM9SF3, HEY1, RPS25, REX1BD, FGD2, F5, STK35, STEAP4, LAMTOR3, H2AZ1, GK5, ACTA2, SEC24D, SYNE1, CALHM6, DDX50, PRORP, ARK2N, TRIM38, EXOC3L1, MRFAP1L1, TP53INP2, ELP2, FAM43A, RPS27, STAT2, SLC4A7, ITSN1, RPS6, PHLDB2, TMEM229B, SH3RF3, ASCL2, SYNJ2BP, EMP1, WDFY1, KDM1B, SNX2, FKTN, CCND2, MRPS27, SRGAP2B, TGFBR1, SQOR, BCL2L14, LCK, NCAM1, CBR1, ASB1, NMI, RTP4, THAP4, TMX4, KAT6B, RASGEF1B, TAPBP, BATF2, SGSM2, SLK, NLK, MUC5AC, ARL5B, RAD1, GORASP1, LILRB1, ATP2A3, CDH26, WARS1, CST7, RGS14, CNOT7, GPR84, LYSMD2, USF1, ITM2A, NUP133, STX11, PLCXD2, ZNF600, VPS36, LYPLAL1, GPX7, BST2, UVSSA, FXYD5, LSM11, SBF2, CYP27A1, TRANK1, TSHZ1, NFATC3, FOXC1, DDHD2, STX16, TTC21A, RPGRIP1, RPL13A, RAB30, CCNA1, MAN2A2, RIN2, ACOT9, HSPBAP1, CIMAP1B, SAMD9L, CDA, ADM, ANPEP, VIM, FANCD2, SCARB2, H4C8, TSEN54, NUCB2, ACAD8, CD6, MT1F, TMED10, RPL32, CD2AP, TP53BP1, FAP, SNX18, FLT3LG, CD3D, PRKAR2A, SLC35E3, PTPN7, ZNF805, RPL35, ABCA1, PIM2, ZNF254, G3BP1, CCNA2, RBM26, IL1RN, TRIM6, GNAS, DDIT4, PADI4, SBNO1, AFF1, SMAD7, DYM, KLHL22, SLC35D1, CSNK1G3, ZNF329, SMURF2, RABEPK, PDZD8, BBS2, BIN1, LIX1L, PCNX2, FHIP1B, MS4A1, GIMAP6, VRK1, TRIM26, SNAI3, TANK, UNG, MT1H, PALLD, RAPH1, COXFA4L3, CARHSP1, IRAG1, MARCKSL1, FFAR2, PPP2R2B, GALM, MSR1, GTPBP1, EIF3F, TMEM205, RICTOR, PHF20, RNF44, CD28, RPS3A, C15orf40, LCLAT1, ZNF487, C1RL, NUP210, RGS1, PCGF5, GRAMD1C, MNT, PELI1, ERN1, RNF168, OSBPL8, NAP1L1, NXPE3, ZBTB16, ACOD1, LSM5, NCOA2, MPZL3, LGALS3BP, GSR, RGL1, CHST11, MINK1, AGTPBP1, PPFIA1, CDC50A, IFIT2, ETV6, APOL1, KRT78, PSIP1, EPB41L3, DDX60, SNRPE, MORC3, MOB3C, TNKS, MYO5A, ZNF200, DGKD, RNF24, LRRN3, MPPE1, RASGRP1, MAP2K6, RBM17, ABLIM1, PRAM1, PMM2, MS4A4A, SEC62, KICS2, LDLR, PSD4, ZCCHC7, OLA1, PIWIL4, CEP120, SUGP2, ARHGAP19, DDX6, MPHOSPH9, UPB1, DSTN, DUSP28, CENPV, MYH9, DENND1A, NCOR2, RSBN1, HDGFL3, HIRA, TRIM56, LILRA5, PCMTD2, RNF19B, CTSL, KBTBD11, TRIM5, KLRF1, IRS1, MAPKAPK5, GALNT1, INPP4A, MDK, CASP10, RANBP2, CMTM4, TGFBR3, CENPK, ARHGAP12, PCSK5, SLC46A3, TACSTD2, ARLN, SH2D1B, QKI, PHF13, PTCD3, CD59, LPGAT1, SHTN1, DIP2A, EXT1, ARB2A, RIPK2, HDAC9, ARHGEF3, SIRPG, PCBP2, CSGALNACT1, GALNT3, HELZ, FRY, CDS2, ANKRD36B, CEP78, SLC12A2, CD52, RFLNB, PABPC1, PRXL2B, IPO5, CCR6, EOMES, MOV10, VPS13A, RPS6KA3, SLC22A16, RALGAPA1

Column: jitc-2020-001095supp002.xlsx-Blood_D8_v_D1-Gene_Symbol
Genes (424): PDE9A, ISCA1, SPTLC2, STAP1, USP18, BRI3BP, TXK, RBM43, ZC3HAV1, UBXN6, TLR7, MBNL3, ZCCHC2, KLHDC8B, MT1HL1, STAT2, EPHB2, BATF2, GNAS, EMP1, CLC, CMPK2, GRN, CASS4, SCD, HEG1, FFAR2, MS4A4A, IMPA2, RIGI, SRRD, MIMS2, PPM1K, ACSL6, ADGRE3, TRIM38, ISG15, APOBEC3B, GLRX5, IGF2BP3, GBP1, CES3, PARP12, SOCS1, FKBP11, KATNBL1, KREMEN1, AVIL, APOL6, PARP10, ADA2, IFI27, IL1RAP, EGR1, TNS1, MSMO1, GPR146, SLPI, XAF1, TIGD3, EPSTI1, KLHDC7B, PLAC8, NUB1, ZNF496, RAB2B, ST3GAL5, DCUN1D1, JCHAIN, PATL2, SPP1, FBXO7, JUP, TCP11L2, RPS6KA5, OAS2, PARP9, ELK4, ASCC2, ELAPOR1, LTF, GZMB, DAB2, KLF1, TRIM58, CXCL5, IRS2, RSPH9, LAP3, DTX3L, CAMK1D, TSPAN2, EMC3, REPS2, DGAT2, TRIM56, ARHGEF40, IL1R2, PRKDC, TAP1, RRM2, CACNA1A, VWCE, LY6E, RIOK3, TRIM6, MED24, ZNF573, HERC5, RPH3A, HESX1, BLNK, GNLY, SOBP, H2AC11, FAM76B, IL1RN, MYOF, EPB41L3, NEXN, PECAM1, ENPP2, P2RY14, GPD2, NT5C3A, INTS7, SHISA5, TRIM22, STRADB, ETV7, GPR84, TDRD7, MAP2K6, IFIT2, IGLL5, EIF2S1, CCL8, AMPD2, CEACAM8, CTNNAL1, BLVRA, AP2A1, RIN2, TP53INP2, SLC14A1, USP25, RTCB, C1QB, EHD4, ZAP70, MT1E, CACNA2D3, ZNF684, PPM1A, TNFRSF17, SCO2, IGF2BP2, MT1X, LAMP3, SLFN5, SAMD4A, PRRC2C, IFIH1, SLC25A37, LAG3, DPCD, FGFR1OP2, MXI1, SEC14L1, SNCA, TNFAIP6, SLC45A4, PIP4K2A, IGF1R, EIF2AK2, CYBRD1, F2RL1, TGFBR3, BAG1, SP100, RPGR, GSPT1, RSAD2, BST2, DAAM2, TMEM123, PAX5, ZC3H12D, UNC93B1, TFEC, PSMF1, GALM, SLFN12, RGL1, BTN3A3, SCML4, TYMP, H2AC8, TTC21A, MT1H, PML, CMTR1, ABHD2, H1-10, PLSCR1, SHFL, TIMM10, RNASE2, PYHIN1, ISG20, KRT1, TCF4, ATP10A, TCN2, PDZK1IP1, ADPRH, NRIP1, NINJ2, CD2AP, EPB41, AXL, ORM1, BBX, PNPT1, NFX1, TPST1, ARHGEF12, UBE2L6, SAMD9, TRAFD1, OAS1, SESN3, CUL1, TNFSF10, MICAL2, POU2AF1, PITHD1, C1GALT1, SAMHD1, IFI44, TREM1, MT1F, ZBP1, TNFRSF9, PI3, BMPR2, PHLDA2, PCSK7, STAT1, FRMD3, OASL, C3AR1, TESC, SYTL3, SQLE, XPO1, YBX3, ADGRG1, OTOF, STX17, AHSP, GBP3, ABCA1, CHMP5, THBD, HES4, CCR5, PARP11, IRF7, LGMN, NID1, FBXO6, ZDHHC2, DSC2, JAZF1, TRIM69, CCL2, KMO, H4C4, DHX58, NKG7, MOB3C, H2BC9, H4C8, ANKFY1, PTPRO, DDX60, ZNF366, ATP1B1, PTPRN2, MX1, TOR1B, HNRNPDL, NDC80, TAP2, FECH, RTP4, CPD, RUBCN, LGALS9, FANCL, KBTBD7, PATL1, RFX2, GYPC, SELENBP1, MZB1, CXCL10, PPP3R1, IFI44L, C1QC, TMEM268, CHI3L1, HSH2D, DCAF12, TSPAN5, KCNJ15, IFIT5, RELL1, MT1G, PLEK2, SLC27A3, DDX60L, SSB, HAGH, OAS3, LGALS3BP, HPS1, RTN1, GUCD1, H2BC17, IFI6, PTP4A1, RABGAP1L, MT2A, TUBB2A, PGAP1, IKZF3, RNF182, BBOF1, CNP, LDLR, ERAP2, HELZ2, NUP205, KIAA1958, DRAP1, MX2, CYSLTR1, PMAIP1, CCR1, SYNJ2, ZMYND8, SIGLEC1, IFIT1, ALYREF, GMPR, TRIM14, SPATS2L, NATD1, SAMD9L, PARP14, FBXO9, MPZL1, RFLNB, RNASE1, SCARB2, TNNT1, MARCKS, CMTM2, PDZD8, BLVRB, CPA3, ICAM2, HIVEP3, NTNG2, MAFB, MASTL, BTN3A1, PHF11, TUFT1, TENT5C, TMEM140, BCL2L1, EPB42, ADIPOR1, RNF213, MOV10, FUNDC2, STAB1, TENT5A, H2BC5, IFI16, CSRNP1, TPGS2, SP140, TREX1, TMEM255A, IFI35, PRF1, H2BC21, SP110, NUP133, FCER1A, WDR26, TBXAS1, IFIT3, GLUL, LPCAT2, SRGAP2, CD274, PHACTR2, HERC6, HBZ, PTX3, TRIM5, MKRN1, CD38, KLRD1, RMND5A, NCOA7, SLC4A1, SERPING1, OSBP2

Column: jitc-2020-001095supp002.xlsx-Tumor_D22_vs_baseline-Gene_Symbol
Genes (231): GABRA3, PATL2, HOXA11, MROH8, BAIAP2, LAMA3, SEC14L2, ADGRG5, POU2AF1, GP6, IDUA, SYT1, TGFB2, DOK7, SAA2-SAA4, ARSA, CHURC1-FNTB, TH, OTOF, RSAD2, KLHL29, ZNF334, FCGBP, OR2A4, RNF212, HDIP1, ZNF669, FBXO24, SLC25A45, RTN4RL1, SLC1A6, PRKACB, DRC10, TERT, FHL2, RYR2, RDH13, PMFBP1, PDE6B, LY6E, CDK18, PLAG1, ANKK1, SYT11, IGFBPL1, MT1H, PGCKA1, CES3, TGIF2-RAB5IF, PLEKHG6, CAPSL, FAIM2, PROZ, ZNF883, CXCR2, CHI3L1, CDH3, GP1BA, HBE1, ADAM9, CES4A, SERPINF2, SPATA18, PCDHGB4, HESX1, BMP8B, EXOC3L4, GLRB, ROS1, PLD4, WNT9A, GJB5, IRF7, TTC12, RIC3, RAPGEFL1, PLA2G10, TTYH2, IZUMO4, LGI2, IFI27, CYGB, MYMK, CXCR1, CIMAP1B, DSC3, GOLGA6A, EIF3CL, ALOX12, NEU4, CDKN2A, FAT2, EPHX2, LRRC43, H2AZ1, ETV2, MYH3, ZNF750, LAG3, TXNRD1, SHFL, HOXB8, SLC1A3, PDE10A, LBHD1, IRX4, AKAP12, ZNF354C, ROR1, RNF213, RNF43, APOBEC3A_B, DSTN, C20orf141, BLACAT1, BEND6, LMNTD2, APOBEC3A, MINDY2, VIPR1, SLC40A1, NUTM2B, TAF13, KCNJ10, DDN, FAM186B, MUC15, SESTD1, BRSK1, KLHDC7B, CFAP70, TNNT2, AGBL2, DYNLT3, FOXD4L6, MEFV, CCR7, LSP1, ETV7, KCNK3, NRIP3, MMP10, C14orf132, PROSER2, LTBP2, FNDC11, PDGFC, MATK, TYMP, P2RX5, CD164L2, TSPAN7, GPT, OAF, SAMD13, BAIAP2L2, LGALS4, CD160, PML, FBLL1, TAPBP, KLHL4, TMEM14A, NOS2, MUC5B, EPHX3, MB21D2, TBC1D9, SDK2, TRAF1, AMIGO2, SLC25A24, SMIM5, SNX7, PARP12, RUFY4, ADAMTS13, DHX58, HELZ2, NKPD1, AMPD3, KIRREL3, TXK, DCK, ANGPT1, XAF1, NPPA, PHYHD1, ZNF221, SHISA4, REC8, NPW, OAS1, COLEC11, TYRO3, CCL27, ERAS, OAS2, OR10AD1, SPECC1, SVIP, TLL2, MX1, TRIM74, MST1, FLT3, STAP2, MYH14, LTB4R, PTK2B, JSRP1, TBL1X, SERTAD4, TMEM266, EEIG2, CAMSAP3, ECT2, NNAT, LGALS3BP, BCL2L14, ABHD14A-ACY1, GALNT4, HMX1, TNFRSF13B, TRIM69, ST8SIA5, SEMA4D, RAB6B, KLHL31, MMP12, TNFRSF10C
